Paper: PMC9261452
Source: Rummagene, which extracts columns of genes from supplementary tables. Genes are given as human symbols even where the study used another organism, and not in the table's order.

Column: fragi-03-836791.nxml--Gene
Caption: IGF1 require future investigation as potential biomarkers in the onset or progression of OA (**Table 2**)  The 8 DEGs found to overlap in the 5 studies (Safran et al., 2022)MMP13MMP1MMP2APODIL6TNFAIP6FCER1GIGF1
Genes (8): APOD, FCER1G, IGF1, IL6, MMP1, MMP13, MMP2, TNFAIP6
